Gene lists read by software from the paper's tables and supplementary files (Rummagene). Names were converted to human gene symbols, whatever the organism studied; row order is not kept.

Genes (17): ARTN CASP8 CSF1 CX3CL1 CXCL9 FGF5 IL10RA IL10RB IL12B IL15RA IL2 IL20 IL22RA1 IL33 IL5 KITLG TSLP
Column: DataSheet_1.pdf-0-Unnamed_0

Paper: PMC10915870
